Paper: PMC9912946 (part 2 of 3)
Source: Rummagene, which extracts columns of genes from supplementary tables. Genes are given as human symbols even where the study used another organism, and not in the table's order.

Column: peerj-11-14738-s001.xlsx-Table_S1-Unnamed_34
Genes (822): AAK1, AASDHPPT, ABAT, ABCE1, ACADM, ACAP2, ACP1, ACP3, ACSL1, ACTL6A, ACTR6, ACYP1, ADAP1, ADNP, ADSS2, AGA, AGPAT5, AGRN, AGTPBP1, AHCY, AIDA, AK6, AKAP11, AKAP9, ALDH1A1, ALG5, ALG9, ALMS1, ALS2CL, AMD1, AMZ2, ANAPC10, ANKMY2, ANKRD46, ANKRD49, ANP32A, ANP32E, AOPEP, AP1AR, AP2M1, AP5M1, APBA2, APIP, APOC1, APOL1, APOL2, ARCN1, ARFGAP1, ARFGAP3, ARFGEF2, ARFIP1, ARG2, ARGLU1, ARL3, ARMCX1, ARMCX2, ARPC1A, ARPC5, ASCC3, ASF1A, ASS1, ATF1, ATG3, ATP2A2, ATP6AP2, ATP6V1A, ATP6V1B2, ATP6V1H, ATP8B1, AUH, AZIN1, BCAS2, BCL2L13, BCL2L2, BCLAF1, BET1, BEX1, BEX4, BLTP3B, BRD2, BRD4, BST2, BTAF1, BTBD3, C11orf58, C14orf132, C1D, C1QBP, C1QTNF1, C1R, C2CD5, C5orf22, C6orf120, CACFD1, CAMKK2, CAND1, CAPN7, CAPRIN1, CAPZA2, CARD10, CASD1, CASZ1, CAT, CBFB, CCDC47, CCDC91, CCNG1, CCT6B, CD200, CD46, CD74, CDC23, CDC37L1, CDC40, CDC42EP2, CDC50B, CDK7, CDK8, CDKN1B, CEND1, CEP15, CETN3, CFAP20, CGRRF1, CHGB, CHRNB2, CHUK, CIC, CITED2, CLCN3, CLGN, CLK1, CLUH, CMAS, CNBP, CNIH1, CNOT8, COG5, COIL, COMMD8, COPB2, COPS2, COPS5, COX11, CPD, CPE, CPNE3, CREB3L1, CRKL, CRY1, CRYZ, CSE1L, CSGALNACT2, CTBP2, CTBS, CTR9, CTSO, CUL3, CUL5, CUTC, CX3CL1, CXXC1, CYB5R1, CYB5R4, CYC1, CYP3A4, CYP3A5, CYP4F12, DBF4, DBT, DCK, DCLRE1C, DCPH1, DCTD, DCTN6, DCUN1D4, DDHD2, DDX1, DDX46, DENND1B, DERA, DESI2, DHRS2, DHRS7, DHRS7B, DHX29, DHX40, DICER1, DIP2A, DIRAS3, DLD, DLG5, DLK1, DMXL1, DNAJA2, DNAJB9, DNAJC6, DNASE2, DOCK9, DPM1, DPP8, DPY19L4, DTX4, DUSP12, DYNC1I1, DYNC1LI1, DYRK2, EAPP, ECI2, EDEM3, EDF1, EED, EEF1E1, EHD2, EIF1B, EIF2AK3, EIF2B1, EIF2S2, EIF3J, EIF4E, EIF5, ELOVL5, ELP1, EMC2, EMC7, ENDOD1, ENOPH1, ENPP2, ENPP4, ENTPD3, EPB41L3, ERBB2, ERGIC2, ERN2, ERO1B, ETFA, ETFDH, ETNK1, EXOC1, FAIM, FAM13B, FAM8A1, FASTKD3, FBXL5, FBXO11, FBXO3, FBXW12, FHL1, FMR1, FNDC3A, FRY, FUCA1, FURIN, FUT6, FZD5, FZD6, G3BP2, GABARAPL2, GAD2, GAK, GALC, GAS6, GCA, GCC2, GCG, GET1, GFPT1, GIN1, GIPC1, GLOD4, GLRX3, GNAI1, GNAS, GOLGA5, GPM6A, GPRASP1, GPRIN2, GRAMD2B, GRB10, GREM1, GRSF1, GSAP, GSTA4, GTF2H3, GTF3C3, GTSE1, GUCY1B1, HAT1, HAUS2, HIGD1A, HLA-DRB1, HLTF, HMG20A, HMGB2, HMGCR, HNRNPF, HOMER3, HOPX, HPRT1, HSD17B11, HSPA14, HSPE1, HSPG2, IAPP, IARS1, IDE, IFITM1, IGF2BP2, IL13RA2, ILF2, IMPA1, INA, INPP5F, INSM1, INTS12, INTS8, IRF7, ISOC1, ITFG1, ITGAE, ITGB1BP1, JMJD1C, JUND, KCTD3, KCTD9, KDM4B, KIF2A, KIF5C, KIFBP, KLHDC2, KLHDC4, KLHL24, KPNA3, KYAT3, LAMTOR3, LANCL1, LGR4, LILRB3, LIPA, LIPT1, LMBRD1, LMNA, LPP, LRBA, LRCH4, LRRC8B, LRRFIP1, LSM14A, LTB, LTN1, LYPLA1, LYSET, LZTFL1, MAFB, MAGI1, MAGI2, MAN1A1, MAP3K11, MAP4K3, MAPK8IP3, MAPK9, MARCHF8, MARCKSL1, MAST4, MAT2B, MBD3, MCM3AP, MDH1, ME2, MEAF6, MED16, MED17, METAP2, MFF, MFN1, MFN2, MICALL2, MINPP1, MIS12, MISP, MKKS, MKNK2, MLPH, MMADHC, MPC2, MRFAP1L1, MRPL13, MRPL15, MRPL19, MRPL3, MRPL39, MRPS12, MRPS28, MRPS30, MRTFB, MT2A, MTMR6, MTR, MTREX, MTUS2, MTX2, MUC3B, MYH14, MYO1C, MZT2B, NAA60, NAP1L2, NAP1L3, NCBP2, NCK1, NDUFA5, NDUFB6, NEBL, NECAP1, NECTIN3, NEFM, NEK4, NEK7, NFIL3, NFKBIA, NME1, NME7, NMRK1, NOAZFP, NOC3L, NOC4L, NOSIP, NPTN, NR0B1, NRBF2, NRCAM, NTAQ1, NUCB2, NUDT9, NUP107, NUP153, NUP37, OAT, OBI1, ODR4, OGT, ORC2, ORC3, OSBPL10, OSBPL8, OSTM1, OXSM, OXSR1, PAFAH1B1, PAICS, PANK3, PAPSS1, PAPSS2, PARP12, PCBP1, PCNA, PCNP, PCSK1, PDCD10, PDCD6, PDHX, PDIA6, PEG3, PEX11B, PEX2, PFKM, PFN2, PGAP1, PGD, PGF, PGRMC1, PGRMC2, PHTF2, PIGA, PIK3CA, PIK3R4, PIKFYVE, PIP5K1B, PJA2, PKD2, PLAGL1, PLCB1, PLCB4, PLEKHB2, PLEKHF2, PLS1, PLXNA1, PMEPA1, PNMA1, PNMA2, PNPLA2, PNRC2, PODNL1, POGK, POLE3, POLR1B, POLR2A, POP4, POT1, PPCS, PPIP5K2, PPM1A, PPP1CC, PPP1R12A, PPP1R13L, PPP1R2, PPP2CA, PPP2CB, PPP2R3C, PPP2R5C, PPP3CB, PPP3CC, PPT1, PRDX3, PRDX4, PRELID3B, PREPL, PRKAA1, PRKACB, PRKAR1A, PRKAR2A, PRKCH, PRKCSH, PRKCZ, PRKD3, PRKRA, PRMT3, PRMT5, PRPF18, PRPS1, PRPSAP2, PRR11, PRUNE2, PSD3, PSMA1, PSMA3, PSMB5, PSMC3, PSMD10, PSMD14, PSMD6, PSMG1, PTBP2, PTGES3, PTPRN2, PTS, PYROXD1, QPCT, QTRT2, RAB11FIP2, RAB14, RAB1A, RAB28, RAB2A, RABGGTB, RAD21, RADX, RALGAPA1, RANBP2, RANBP6, RAP2C, RBBP4, RBL2, RBM3, RBM7, RBP4, RCBTB2, RCHY1, RCN2, RCOR1, RDX, REV3L, RFC3, RGS7, RHEB, RHOA, RHOBTB3, RHOD, RIN1, RIOK2, RIOK3, RLIG1, RNF13, RNF138, RNF14, RNF38, RNF6, RNF7, ROBO1, RPA1, RPF1, RRN3, RRP15, RSBN1, RSL24D1, RTCA, RTN1, RWDD2A, RWDD3, SAR1B, SC5D, SCAND1, SCG2, SCG3, SCG5, SCGB2A1, SCGN, SCP2, SDC2, SDHB, SDHC, SDHD, SEC23B, SEC23IP, SEC24B, SEC24D, SEC63, SECTM1, SEL1L, SELENOT, SEMA3F, SEMA4C, SENP6, SERBP1, SERINC1, SERPINI1, SF3A2, SF3B1, SGCE, SGMS1, SGPL1, SGSM2, SH2B2, SH3BGRL, SH3GL2, SHC2, SHOC2, SIM1, SIRT2, SKIC2, SKIC3, SKIC8, SLBP, SLC25A32, SLC25A46, SLC25A5, SLC26A2, SLC2A2, SLC30A1, SLC30A9, SLC35A1, SLC35A5, SLC35E1, SLC35G2, SLC39A6, SLC6A8, SLC9A6, SLPI, SLTM, SMAP1, SMARCA5, SMC3, SMPDL3A, SNAP91, SNRNP27, SNRNP70, SNRPE, SNX4, SNX7, SOAT1, SOCS5, SOD3, SOX4, SPATA2L, SPCS1, SPRED2, SPSB3, SPTAN1, SRP54, SRP72, SRP9, SRRM1, SRRM2, SRSF10, SRSF7, SS18L1, SSBP1, SSR3, STAM, STMN2, STOML2, STRAP, STXBP1, SUCLA2, SUCLG2, SUCO, SUGP1, SUN1, SYBU, SYDE1, TAF1D, TAF2, TAOK1, TARS1, TASOR2, TASP1, TBC1D9, TBPL1, TCEA1, TCEAL1, TCERG1, TCF7, TCF7L2, TCIRG1, TDP2, TEX30, TFB2M, TFDP1, TGFBR2, TIGAR, TLK1, TM9SF2, TMED10, TMED5, TMEM126B, TMEM131, TMEM135, TMEM14B, TMEM165, TMEM230, TMEM267, TMEM33, TMEM50A, TMEM70, TMX1, TMX4, TNIP1, TNKS, TNPO1, TOB1, TOGARAM1, TOM1L1, TOMM20, TOR1AIP1, TOX, TOX3, TPD52, TPRKB, TRADD, TRIM13, TRMT11, TRMT61B, TSN, TSPAN12, TSPAN7, TSPYL1, TSPYL4, TSPYL5, TSR1, TTC19, TTC33, TUBG1, TVP23B, TWF1, TXNDC15, UAP1, UBA5, UBE2A, UBE2D2, UBE2E3, UBE2M, UBE3B, UBE3C, UBQLN4, UBR7, UCHL1, UFC1, UFSP2, UGP2, UNC50, UPF3A, USO1, USP1, USP16, USP34, USP4, VAMP7, VASP, VBP1, VDAC1, VLDLR, VPS26A, WASF3, WASHC5, WDR12, WFDC2, WSB2, XPOT, YBX1, YTHDC2, ZBED5, ZBTB1, ZBTB7A, ZC3H13, ZC3H7B, ZCCHC14, ZFAND1, ZFR, ZMIZ2, ZNF160, ZNF226, ZNF302, ZNF358, ZNF408, ZNF444, ZNF611, ZNF710, ZNF721, ZNHIT3, ZNHIT6, ZWINT, ZZZ3

Column: peerj-11-14738-s001.xlsx-Table_S1-S1_Raw_data_obtained_from_the_Cell_Atlas
Genes (190): ABLIM1, ADGRG1, AFF3, ANXA1, AOAH, APOBEC3G, AQP3, ATP5F1D, BACH2, BANK1, BHLHE40, BTG1, C12orf57, C12orf75, C5AR1, CAMK4, CCL4, CCL5, CCR7, CD14, CD55, CD6, CD69, CD74, CD79A, CD79B, CD83, CD8A, CD8B, CDKN1A, CLEC7A, CLIC3, CMC1, COTL1, CPVL, CSF1R, CST7, CSTA, CTSW, CX3CR1, CXCL8, CXCR4, DDIT4, DNAJB1, DUSP1, DUSP2, EEF1B2, EFHD2, EIF3E, FAU, FCER1G, FCER2, FCGR3A, FCN1, FCRL1, FCRL6, FCRLA, FGFBP2, FLT3LG, FOS, FOSB, FOXP1, FXYD5, G0S2, GK5, GNLY, GNPTAB, GPX1, GYPC, GZMA, GZMB, GZMH, GZMK, GZMM, H1-4, HBA2, HBB, HLA-DMA, HLA-DMB, HLA-DPA1, HLA-DQA1, HLA-DQB1, HLA-DRA, HOPX, HVCN1, IGFBP7, IL1B, IL2RB, IL4R, IL7R, IRF8, ITGB1, ITM2A, JCHAIN, JUN, KLF6, KLRB1, KLRD1, KLRF1, KLRG1, KRT10, LDHB, LEF1, LEPROTL1, LGALS3, LILRA5, LMNA, LTB, LYZ, MAFB, MAL, MARCHF1, MCL1, MEF2C, MGAT4A, MS4A1, MYADM, MYOM2, MZB1, NCR3, NDFIP1, NFATC2, NFKBIZ, NIBAN3, NKG7, NOP53, NOSIP, NPM1, NR4A2, PBXIP1, PF4, PIK3IP1, PILRA, PLP2, PLPP5, PNRC1, PPBP, PPP1R15A, PPP1R2, PRDX2, PRF1, PRSS23, PTGDS, RALGPS2, RGS10, RHOC, RHOH, RSL1D1, S100A11, S100A12, S100A8, S100A9, S100B, S1PR5, SAMD3, SAMHD1, SARAF, SBDS, SELL, SERPINA1, SH2D1B, SLC2A3, SMDT1, SPON2, ST13, STK17A, STX11, SWAP70, SYNE1, TBX21, TCF7, TCL1A, TGFBR3, TIMP1, TMEM123, TNFAIP3, TTC38, TUBA4A, TUBB1, TYROBP, UBE2J1, VCAN, VIM, VPREB3, WDR74, YPEL5, ZEB2, ZFP36L2, ZNF683, ZYX

Column: peerj-11-14738-s001.xlsx-Table_S2-Unnamed_3
Genes (111): A2M, ABCA7, ABCC8, ACE, ADAM10, AKT2, ANKRD23, APOE, APP, APPL1, AQP2, AVP, AVPR1A, AVPR1B, AVPR2, BCL2L11, BLK, BPTF, BSCL2, CAPN1, CAPN10, CAPN2, CAPNS1, CAPNS2, CAST, CCR5, CDC25A, CDC25B, CDC25C, CDK5, CDK5R1, CEL, COL25A1, CTLA4, DCAF17, DNAJC3, DYRK1B, EIF2AK3, ENPP1, EPO, FASLG, FOXC2, FOXO3, FOXP3, GATA6, GBA1, GCK, GLIS3, GOLGA2, GPD2, HFE, HMGA1, HNF1A, HNF1B, HNF4A, IAPP, ICA1, IER3IP1, IGF2BP2, IL1RN, IL2RA, IL6, INS, INSR, IRS1, IRS2, ITPR3, JUN, KCNJ11, KLF11, LIPC, LMNA, LMNB1, MAFA, MAPK8IP1, MPO, MTNR1B, NEUROD1, NOS3, PAX4, PDX1, PEA15, PLAU, PON1, PPARG, PPP1R3A, PRDX1, PRDX2, PSEN1, PSEN2, PTF1A, PTPN1, PTPN22, RETN, RFX6, RRAD, SLC19A2, SLC29A3, SLC2A2, SLC30A8, SNCA, SNCB, SOD2, SUMO4, TBC1D4, TCF7L2, TP53INP2, VEGFA, WFS1, YWHAE, ZFP57

Column: peerj-11-14738-s001.xlsx-Table_S2-Unnamed_5
Genes (333): ABCA1, ABCA2, ABCG2, ACHE, ACTA1, ADD1, ADH1C, ADIPOQ, ADRB2, ADRB3, AGER, AGT, AGTR1, AHSG, AKR1B1, ALG2, ALMS1, ALOX5, ANGPTL3, ANK1, APBA1, APBB1, APBB2, APBB3, APCS, APPL1, ARL6, ASAH2, ASAH2B, ASL, ATP1B1, BAZ2B, BCHE, BDNF, BIN1, BLK, BRI3, C1QA, C4A, C4B, C9orf72, CACUL1, CALHM1, CALHM2, CAMK2A, CAPN10, CAPN2, CARTPT, CASP3, CASP6, CASP7, CASP8, CAV1, CAV2, CBLB, CCDC28B, CCKAR, CCR2, CCR5, CD244, CD2AP, CD36, CDK5, CDKAL1, CELA2A, CEP19, CFB, CFH, CFTR, CHAT, CHI3L1, CHMP2B, CHN2, CIDEC, CISD2, CLOCK, CLU, CNBP, CNTF, COL25A1, COL9A1, COQ2, CP, CPE, CR1, CRAT, CRH, CSF1R, CTLA4, CTNNA3, CTNND2, CTRC, CTSB, CUTA, CYP3A5, DBN1, DCAF17, DHCR24, DIO1, DRD3, ECE1, ECE2, EFHD2, EHHADH, EHMT1, EIF2AK3, ENPP1, EPHB2, EZH1, EZH2, F5, FABP2, FAS, FGA, FHL2, FLNB, FSTL1, G6PC2, GBA1, GCG, GCK, GEM, GFM2, GFPT2, GHRL, GJA4, GLO1, GLP1R, GLUL, GNE, GPD2, GPR3, GPR35, GSAP, GSK3B, GSN, GYPA, GZMA, HDAC2, HFE, HGF, HK2, HLA-A, HLA-DQA1, HLA-DQB1, HLA-DRA, HLA-DRB1, HMGA1, HNRNPDL, HSD11B1, HSPA9, HSPB1, HTR1A, HTT, ICA1, IDE, IGF2BP2, IKBKB, IL10, IL1A, IL1B, IL1RN, IL6, INS, IP6K1, IRF2BP2, IRS1, ISL1, ITM2C, ITPR3, KCNIP3, KHK, KLF11, KMO, LEAP2, LEP, LEPR, LMNA, LPL, LRBA, LRRTM3, MAP1B, MAPK10, MEOX2, MGST3, MME, MMUT, MPZ, MTHFR, MTNR1A, MTTP, NCKAP1, NCSTN, NEFL, NEUROD1, NFKBIL1, NIT2, NLRP3, NOS3, NOTCH1, NOTCH2NLC, NPHP3, NPY, NR0B2, NR3C1, NRG1, NT5E, NTRK1, OGDH, OXCT1, PADI4, PARG, PARL, PAX4, PAXIP1, PBX1, PCSK1, PDCD1, PDCD6, PDE4D, PEA15, PIK3R1, PLAGL1, PLAU, PLCD1, PLD1, POC1A, POMC, PON1, PON2, PPARG, PPARGC1A, PPIF, PPP1R15B, PPP1R2, PPP1R3A, PRKAR1B, PRKCD, PRKCE, PRKN, PROK2, PRSS1, PRSS16, PRSS2, PSEN2, PSMB8, PSMB9, PTGDS, PTPN22, PTPRC, PTPRN, PTPRN2, QPCT, REG1A, RELN, REST, RFX6, RGS5, RHOA, RIMS2, RNF11, RNF146, RNPEPL1, RUFY2, RUMY2, SCN10A, SCT, SDC3, SELENON, SERPINE1, SERPINI1, SGCB, SHC1, SIGMAR1, SIL1, SIRT1, SIX3, SLC10A4, SLC19A2, SLC1A2, SLC22A4, SLC2A1, SLC2A2, SNCA, SNCAIP, SNCB, SNCG, SOAT1, SOD2, SORBS1, SORCS1, SOX13, SPINK1, SQSTM1, SST, STAT1, SUMO4, SYN2, TAP1, TBP, TF, TFAP2B, TFG, TGFBR2, THADA, TMEM59, TNF, TNFRSF21, TP73, TPM3, TREM2, TREML2, TRIM11, TRIT1, TRMT10A, TRPM2, UBQLN1, UBXN4, UCHL1, VANGL1, VCP, VLDLR, VPS13B, VSNL1, WFS1, WRN, XRCC4, YME1L1, ZBTB20, ZFAND2A, ZFAND2B, ZFP57, ZMPSTE24

Column: peerj-11-14738-s001.xlsx-Table_S2-Unnamed_9
Genes (265): ACACB, ACHE, ACP1, ADCY10, ADIPOQ, ADM, AGER, AKR1A1, AKR1B1, AKR1B10, AKR1C1, AKR1C3, ALB, AMY2A, AP2M1, AP4M1, APBA2, APBB1, APCS, APH1A, APLP1, APLP2, APOE, APP, APPL2, AQP2, ASAH1, AZGP1, B2M, BACE1, BACE2, BCHE, BLMH, BPTF, BRD4, C2CD2L, CALCR, CAMK1D, CAMKK2, CASP6, CD33, CD38, CD74, CDK2, CDK5, CDK5R1, CHRM1, CHRM4, CISD1, CISD2, CSF1R, CST3, CTDSP2, CTDSPL, CTH, CYB5R4, CYP3A4, DDAH1, DPP10, DPP4, DPP8, DPP9, DUSP29, DUSP9, DYRK1A, EPHA2, EPHX2, F11, FABP2, FABP3, FABP4, FABP6, FAS, FASN, FBP1, FDPS, FFAR1, FGF21, FOXO1, FOXP2, FOXP3, FTO, FXN, GAA, GAD1, GAD2, GALNT2, GCG, GCGR, GCK, GCKR, GFPT1, GHRL, GIP, GIPR, GLP1R, GNAS, GNB1, GNG2, GRK5, GSK3B, GULP1, H3C1, H3C10, H3C11, H3C12, H3C2, H3C3, H3C4, H3C6, H3C7, H3C8, HBA1, HBB, HCRT, HLA-A, HLA-DQA1, HLA-DQB1, HLA-DRA, HLA-DRB1, HLA-DRB3, HMGCR, HNF4A, HNF4G, HSD11B1, HSD17B10, IAPP, IDE, IFIH1, IGF1R, IGF2, IL2, INPPL1, INS, INSR, IRS1, ITCH, KEAP1, KHK, KLB, KLK6, LCN2, LEP, LGMN, LILRB2, MAOB, MAP3K12, MAP3K5, MAPK1, MAPK14, MAPK8, MAPK8IP1, MAPKAP1, MAPT, MARK2, MED1, MGA, MGAM, MIOX, MLST8, MME, MMP2, MTOR, NCOA1, NCOA2, NCOR1, NCOR2, NCSTN, NFATC2, NLN, NNMT, NPPA, NPPB, NPTX1, NR0B2, NR1D2, NR1H2, NR1H3, NR1H4, NR4A1, NR5A2, NTS, PA2G4, PCK1, PCSK9, PDE9A, PDHA1, PDHB, PDK1, PDK2, PDK4, PDPK1, PDX1, PDXP, PEA15, PHIP, PICK1, PIN1, PITRM1, PLA2G1B, PPARA, PPARD, PPARG, PPARGC1A, PPM1B, PPM1K, PPOX, PREP, PRKAA1, PRKAA2, PRKAB1, PRKAB2, PRKAG1, PRKCB, PRSS3, PSEN1, PSENEN, PTP4A1, PTPN1, PTPN11, PTPN13, PTPN5, PTPN9, PTPRG, PTPRN, PTPRN2, PTPRO, PTPRS, PYGL, QPCT, QPCTL, RBP4, RICTOR, RPS6KB1, RRAD, RXRA, RXRB, S100A6, SERPINC1, SESN2, SFN, SFPQ, SH2B1, SI, SOD2, SPOP, SRC, STARD10, STAT3, STYX, SUMO1, TBK1, TGFA, TGM2, TMPRSS15, TNFRSF21, TREM2, TTR, TXNIP, UBB, UBC, UBE2K, WDR11, YWHAG, ZNHIT2

Column: peerj-11-14738-s001.xlsx-Table_S2-Unnamed_11
Genes (302): ABCC8, ACACB, ACHE, ACP1, ADCY10, ADIPOQ, ADM, AGER, AKR1A1, AKR1B1, AKR1B10, AKR1C1, AKR1C3, ALB, ALOX12, ALOX15, AMY2A, AP2M1, AP4M1, APBB1, APCS, APH1A, APLP1, APLP2, APOE, APP, APPL2, AQP2, ASAH1, ATP5F1A, ATP5F1B, ATP5F1C, ATP5F1D, ATP5F1E, ATP5IF1, ATP5MC1, ATP5MC2, ATP5ME, ATP5MF, ATP5MG, ATP5PB, ATP5PD, ATP5PF, ATP5PO, AZGP1, B2M, BACE1, BACE2, BCHE, BLMH, BPTF, BRD4, C2CD2L, CALCR, CAMK1D, CAMKK2, CASP6, CCR1, CD33, CD38, CD74, CDK2, CDK5, CDK5R1, CHRM1, CHRM4, CISD1, CISD2, CRYAB, CSF1R, CST3, CTDSP2, CTDSPL, CTH, CYB5R4, CYP3A4, DDAH1, DPP10, DPP4, DPP8, DPP9, DUSP29, DUSP9, DYRK1A, EDN1, EPHA2, EPHX2, F11, FABP2, FABP3, FABP4, FABP6, FAP, FAS, FASN, FBP1, FDPS, FFAR1, FGF21, FOXO1, FOXP2, FOXP3, FTO, GAA, GAD1, GAD2, GALNT2, GCG, GCGR, GCK, GCKR, GFPT1, GHRL, GIP, GIPR, GLP1R, GNAS, GNB1, GNG2, GRK1, GRK5, GSK3B, GULP1, H3C1, H3C10, H3C11, H3C12, H3C2, H3C3, H3C4, H3C6, H3C7, H3C8, HBA1, HBA2, HBB, HCRT, HLA-A, HLA-DQA1, HLA-DQB1, HLA-DRA, HLA-DRB1, HLA-DRB3, HMGCR, HNF4A, HNF4G, HSD11B1, HSD17B10, IAPP, IDE, IFIH1, IGF1R, IGF2, IL2, INPPL1, INS, INSR, IRS1, ITCH, KEAP1, KHK, KLB, KLK6, LCN2, LEP, LGMN, LILRB2, LTB4R, LTF, LYZ, MAOB, MAP3K12, MAP3K5, MAPK1, MAPK14, MAPK8, MAPKAP1, MAPT, MARK2, MED1, MGA, MGAM, MIOX, MLST8, MME, MMP2, MT-ATP6, MT-ATP8, MT3, MTOR, NCOA1, NCOA2, NCOR1, NCOR2, NCSTN, NFATC2, NLN, NNMT, NNT, NPPA, NPPB, NPTX1, NR0B2, NR1D2, NR1H2, NR1H3, NR1H4, NR4A1, NR5A2, NTS, PA2G4, PCK1, PCSK9, PDE9A, PDHA1, PDHB, PDK1, PDK2, PDK4, PDPK1, PDX1, PDXP, PEA15, PHIP, PICK1, PIN1, PITRM1, PKIA, PLA2G1B, PPARA, PPARD, PPARG, PPARGC1A, PPM1B, PPM1K, PPOX, PREP, PRKAA1, PRKAA2, PRKAB1, PRKAB2, PRKACA, PRKAG1, PRKCB, PRSS3, PSEN1, PSENEN, PTP4A1, PTPN1, PTPN11, PTPN13, PTPN2, PTPN5, PTPN9, PTPRD, PTPRG, PTPRN, PTPRN2, PTPRO, PTPRS, PYGL, PYGM, QPCT, QPCTL, RBP4, RETNLB, RICTOR, RPS6KB1, RRAD, RXRA, RXRB, S100A12, S100A6, SCP2, SERPINC1, SESN2, SFN, SFPQ, SH2B1, SI, SLC2A5, SORD, SPOP, SRC, STARD10, STAT3, STYX, SUMO1, TBK1, TGFA, TGM2, TMPRSS15, TNFRSF21, TREM2, TTR, TXNIP, UBB, UBC, UBE2K, WDR11, YWHAG, ZNHIT2

Column: peerj-11-14738-s001.xlsx-Table_S2-Unnamed_13
Genes (77): ABCA1, ABCA7, ACE, ADAMTS9, AGPAT1, AGT, APOE, ASL, BACE1, BAX, BCL2, BIN1, CALM1, CALR, CIP2A, CLU, CR1, CREBBP, CRP, CRY2, CS, CYP46A1, DUSP9, EPO, F2RL3, FLT3, FRMD4A, FTO, GFAP, GIP, GJA1, GNA12, GNB5, GNG7, GNPDA2, GSTP1, HBA1, HNF4G, IDE, KDM5C, KIF4B, LDLR, LPL, LRRK2, MC4R, MTHFR, MTOR, NDUFS3, NLRP3, NOTCH4, OXT, PDK1, PICALM, PIK3R3, PKN3, POU3F2, PTEN, RAB1A, RBX1, RHOA, S100A8, S100A9, S100B, S1PR3, SDC2, SLC6A1, SLC7A14, SNRPF, TCF7L2, TFAP2B, TLR4, TOMM40, TPD52, TRIO, TTC3, TXN, VWF

Column: peerj-11-14738-s001.xlsx-Table_S2-Unnamed_16
Genes (211): ABCC12, ACOT7, ADCYAP1, AEBP1, AFF1, AMPH, ANGPT2, ANLN, ATOH7, ATP8A2, BACE2, BCAS1, BDNF, BEX5, BFSP1, BRWD1, C2orf80, CACNG3, CADPS, CALB1, CALY, CAMK1G, CAMKK2, CARD6, CARTPT, CCKBR, CD163, CD200, CD44, CDC42, CDH8, CEP104, CGREF1, CHAF1B, CHGB, CHI3L1, CHRM1, CHRM3, CHRNB2, CHST6, CIRBP, CITED1, CLBA1, COL27A1, CRH, CRYM, CXCL1, DCLK1, DDIT4L, DOCK3, DYDC2, DYNC1I1, EGFR, EMP1, ENC1, ENO2, EPB41L4B, FAM107B, FAR2, FGF12, FLT1, FREM3, GABRA1, GABRD, GABRG2, GAP43, GBP2, GDA, GFAP, GLS, GLS2, GNG3, GOLT1A, GPATCH2, GPR158, GPR22, GPR4, GRIA4, GULP1, HIGD1B, HIPK2, HLA-DRB4, HMGCLL1, HPRT1, HS6ST3, HSPB3, ICA1, IGF1, INA, ITPKB, KATNB1, KCNE4, KCNV1, KIF1C, KMO, KRT222, LAMB1, MAEL, MAFF, MAL2, MAP7D2, MDH1, MET, MLIP, MLLT11, MYL5, MYO10, MYT1L, NACC2, NAP1L5, NECAB1, NECAP1, NELL1, NELL2, NEUROD6, NMNAT2, NPTX2, NRIP3, NRXN3, NSG2, NUDT18, NXPH2, OCA2, OLFM3, PARM1, PAX7, PCSK1, PDLIM4, PHF20L1, PIEZO2, PLD3, PNMA8B, PPEF1, PPM1E, PPM1J, PPP1R14C, PRKACB, PRKCB, PTPN3, PTPRC, PTPRO, PVALB, RAB27B, RAB3C, RBP4, REEP1, RGS1, RGS4, RGS7, RHOJ, RIPOR3, RNF175, RPH3A, RPS4Y1, RRBP1, RSPO2, RTN1, SCIN, SDR16C5, SERPINA3, SERPINF1, SERTM1, SHISA9, SLC1A6, SLC30A3, SLC4A11, SLCO1A2, SLCO4A1, SNAP25, SNX31, SOCS3, SOSTDC1, SPEN, SPHKAP, SPP1, SRD5A1, SRGN, SRRM2, SST, STAT4, STMN1, STMN2, STYK1, SV2B, SVOP, SYCE1, SYT1, SYT13, TAC1, TAFA1, TARBP1, TBL1X, TNFRSF10B, TNS1, TRIM36, TYRP1, UBE2N, UBE2QL1, UCHL1, UNC13A, VASP, VSNL1, VSTM2A, ZBBX, ZBED6, ZCCHC12, ZDHHC23, ZFP36L1, ZFP36L2, ZNF215, ZNF385B

Column: peerj-11-14738-s001.xlsx-Table_S2-Unnamed_17
Genes (27): ALPK2, BTG1, CASQ2, CNBP, CTSC, CYBC1, DDIT4L, FGGY, FHOD3, GRB10, IGFBP3, KCNN2, KIF1B, LGALSL, MAP3K7CL, MPZL2, MYH3, MYH7B, NT5C3A, PDLIM5, PPARGC1A, RARRES1, RASSF5, SHISA2, TENT5C, THBS1, USP54

Column: peerj-11-14738-s001.xlsx-Table_S2-Unnamed_18
Genes (430): ABI3, ACTB, ACTN4, ADA2, ADAM28, ADAM8, ADGRE5, ADGRG1, ADISSP, ADK, AFF3, AGTRAP, AHNAK, AIF1, AKAP13, AKNA, ALDH2, ALOX5AP, ANXA5, AOAH, AP1S2, APLP2, APMAP, AQP3, ARHGAP15, ARL4C, ARPC2, ARPC3, ARPC5L, ASAH1, ATG3, ATP2B1, ATP2B4, ATP6V0D1, BANK1, BCL2A1, BEST1, BHLHE40, BID, BLK, BLVRB, BTG1, BTN3A2, C12orf75, C19orf38, C1orf21, C5AR1, CALR, CAMK4, CAPG, CAPN2, CARD16, CASP1, CCL3, CCL4, CCL5, CCR7, CD14, CD19, CD2, CD244, CD247, CD27, CD300A, CD300E, CD302, CD37, CD3D, CD3G, CD5, CD53, CD55, CD63, CD68, CD74, CD79A, CD79B, CD82, CD83, CD8A, CD8B, CD99, CDK2AP2, CDKN1A, CEP78, CFD, CFP, CHST12, CIAO2A, CIMAP1B, CLEC12A, CLEC7A, CLIC1, CLIC3, CMC1, COTL1, CPPED1, CPVL, CSF1R, CSF3R, CST3, CST7, CSTA, CTSB, CTSC, CTSH, CTSS, CTSW, CUX1, CX3CR1, CXCL16, CXCL8, CYB561A3, CYBA, CYBB, DBI, DHRS7, DIP2A, DOK2, DSTN, DUSP6, EAF2, EFHD2, EIF3E, EREG, EZR, FCER1G, FCER2, FCGR2A, FCGR3A, FCGRT, FCMR, FCN1, FCRL6, FCRLA, FGFBP2, FGL2, FGR, FLNA, FLT3LG, FPR1, FTH1, FTL, FYB1, FYN, G0S2, GIMAP5, GLUL, GNAI2, GNG2, GNG7, GNLY, GNPTAB, GPX1, GRB2, GRN, GZMA, GZMB, GZMH, GZMM, H1-4, HCK, HCST, HERPUD1, HLA-C, HLA-DMA, HLA-DMB, HLA-DPA1, HLA-DPB1, HLA-DQA1, HLA-DQB1, HLA-DRA, HLA-DRB1, HLA-DRB5, HMOX1, HOPX, HSBP1, HSP90B1, HSPA5, HVCN1, ID2, IDH2, IER3, IFI30, IFITM1, IFITM3, IGSF6, IL10RA, IL1B, IL2RB, IL32, IL4R, IL7R, IRF8, ITGA4, ITGAL, ITGAM, ITGB1, ITGB2, ITSN2, JAML, JCHAIN, JUNB, KLF4, KLF6, KLRB1, KLRC1, KLRC3, KLRD1, KLRF1, KLRG1, LCP1, LDHB, LEF1, LEPROTL1, LGALS1, LGALS2, LGALS3, LGALS9, LILRA1, LILRA2, LILRA5, LILRB1, LILRB2, LITAF, LRP1, LRRC25, LSP1, LST1, LTA4H, LTB, LYN, LYPD2, LYST, LYZ, MACROH2A1, MAFB, MAL, MAP3K8, MAPKAPK3, MARCHF1, MBP, MCTP2, MEF2C, MNDA, MPEG1, MS4A1, MS4A4A, MS4A6A, MS4A7, MSN, MT2A, MTPN, MTSS1, MYADM, MYD88, MYL6, MYO1F, MYO1G, MZB1, NAMPT, NCF1, NCF2, NCOA3, NCR3, NDFIP1, NFATC3, NFKBIZ, NHERF1, NIBAN3, NINJ1, NKG7, NOP53, NOSIP, NOTCH2, NPC2, NR4A1, OAS1, OAZ1, PARP1, PAXX, PDIA3, PDLIM1, PFN1, PGD, PIK3IP1, PILRA, PLAAT4, PLAUR, PLEK, PLPP5, POLD4, POU2AF1, POU2F2, PPIB, PPP1CA, PPP1R15A, PPP1R18, PPP2R5C, PPT1, PRAM1, PRELID1, PRF1, PRKCB, PRKCH, PRMT2IP, PRSS23, PSAP, PTGDR, PTGDS, PTPN6, PTPRE, PYCARD, PYHIN1, RAB11FIP1, RAB24, RAB29, RAB31, RALGPS2, RAP1B, RCSD1, REL, RGS10, RGS2, RHOA, RHOC, RILPL2, RNF130, RNF213, RORA, RPL36A, RPS2, RPS20, RPS26, RPS29, RUNX3, S100A11, S100A12, S100A4, S100A6, S100A8, S100A9, S1PR5, SAMD3, SASH3, SAT1, SCP2, SELL, SERPINA1, SGK1, SH2D1B, SH2D2A, SH3BGRL3, SIGLEC10, SLC11A1, SLC2A6, SLC31A2, SLC75A1, SLC7A7, SMARCB1, SNX2, SOD2, SP100, SP110, SP140, SPI1, SPN, SPON2, SRGN, STK10, STOM, STX11, STXBP2, SWAP70, SYK, SYNE1, SYNE2, SYNGR1, SYNGR2, SYPL1, SYTL3, TAGLN2, TALDO1, TAP1, TBXAS1, TC2N, TCF4, TCF7, TCF7L2, TCIRG1, TCL1A, TFDP2, TGFBI, TGFBR3, THEMIS2, TIMP1, TKT, TLN1, TMEM123, TMEM176B, TNF, TNFAIP2, TNFRSF1B, TNFSF10, TNFSF13B, TPD52, TPST2, TSPO, TTC38, TYROBP, UBB, UBE2J1, UNC119, VASP, VCAN, VMP1, VPREB3, VSIR, WARS1, WDR74, YPEL5, YWHAQ, ZAP70, ZBTB38, ZEB2, ZFP36, ZFP36L1, ZFP36L2, ZNF385A, ZYX

Column: peerj-11-14738-s001.xlsx-Table_S3-Table_S3_PPI_experimental_data_obtained_from_STRING
Genes (362): ACACA, ACE, ADCYAP1, AGER, AGT, AHSA1, AKAP13, AKT1, ALB, ANXA5, APC, APP, ATF2, ATG4B, ATM, ATP5F1A, ATP5F1B, ATP5MC1, ATP5PD, ATP5PF, ATP5PO, BAG3, BAX, BCAR1, BCL2, BCL2A1, BCL2L11, BECN1, BID, BIN1, BMAL1, BRCA1, BRCA2, BRD4, C3, CALM1, CALM2, CALM3, CAMK2A, CAPN1, CAPN2, CASP3, CASP8, CASP9, CAST, CCL5, CCND1, CCR5, CCS, CD274, CD28, CD2AP, CD40, CD40LG, CDH1, CDK2, CDK4, CDK5, CDKN1B, CDKN2A, CFB, CFH, CHGA, CLOCK, CR1, CREB1, CREBBP, CRK, CRP, CRY2, CSE1L, CSF1, CSF1R, CSTA, CTNNB1, CTNND1, CTSB, DAPK1, DKK1, DNMT1, DTL, DUSP1, EEF2, EGF, EGFR, EIF2S1, EIF2S2, EIF2S3, EIF4E, EIF4EBP1, EP300, EPO, EPOR, ERBB2, EREG, ERN1, ESR1, F2, F2R, F2RL3, F9, FAS, FBXW7, FCGRT, FGF1, FGF2, FGF23, FGFR1, FGFR4, FKBP4, FKBP5, FLT1, FLT4, FOS, FOXO3, FOXP3, FZD4, GAPDH, GCG, GH1, GHR, GNB3, GNB5, GNG2, GNG7, GRIN1, GRIN2A, GRIN2B, GSK3B, GTF2H1, HBA1, HBG2, HCRT, HDAC2, HDAC3, HDAC4, HDAC6, HFE, HGF, HGS, HIF1A, HLA-DMA, HLA-DMB, HLA-DQA1, HLA-DQB1, HLA-DRA, HLA-DRB1, HMGB1, HSF1, HSP90AA1, HSP90AB1, HSPA1A, HSPA1B, HSPA4, HSPA5, HYOU1, IAPP, IDE, IFNA1, IFNA13, IFNAR1, IGF1, IGF1R, IGFBP1, IGFBP5, IKBKB, IL12B, IL13, IL15, IL1B, IL1R1, IL1RN, IL2, IL23A, IL2RB, IL4, IL4R, IL6, IL6R, IL6ST, IL7, IL7R, ING1, INS, INSR, IRAK1, IRS1, IRS2, ITGAX, ITGB2, JAG1, JAK2, JUN, KCNN2, KCNQ1, KDR, KEAP1, KHDRBS1, LDLR, LIF, LRP6, LRRK2, MAP1LC3B, MAP2K3, MAP3K5, MAPK1, MAPK14, MAPK8, MAPK8IP1, MAPKAP1, MAPT, MBP, MCL1, MDM4, MEF2A, MET, MFAP1, MFN2, MMP14, MMP2, MMP3, MNAT1, MRE11, MTOR, MYC, MYD88, NCOA1, NDP, NDUFA6, NDUFS3, NEUROD1, NFATC2, NFE2L2, NFKB1, NOS2, NOS3, NOTCH1, NR1H3, NR1I2, NR3C1, NTS, NTSR1, ODF1, PCNA, PCSK9, PDCD1, PECAM1, PELI1, PER1, PGF, PHB1, PHB2, PIK3CA, PIK3CB, PIK3CD, PIK3R1, PIK3R3, PINK1, PLAT, PLK1, PLXNA2, POLD1, POLG, PPARA, PPARG, PPARGC1A, PPID, PRKAA1, PRKAA2, PRKAB1, PRKACA, PRKAR1A, PRKN, PRPF6, PSEN1, PSMB9, PSMD7, PTPN1, PTPN11, PTPN6, RAC2, RACK1, RAF1, RAN, RBP4, RBX1, RELA, REN, RHOA, RIPK1, ROCK1, RPL29, RPL36A, RPS6, RPS6KB1, RPSA, RXRA, RXRB, RYR2, S100A1, S100A12, S100A8, S100A9, S100B, SEMA6A, SERPINC1, SERPINE1, SIRT1, SMAD7, SNAP25, SNRNP70, SNRPF, SOCS1, SOCS3, SOD1, SOD2, SORT1, SOS1, SP1, SQSTM1, STAT1, STAT3, STUB1, STX1A, STXBP1, SUMO1, SYT1, TAP1, TAP2, TCF3, TCF4, TCF7L2, TFRC, TGFB1, TGFB3, TGFBR1, TGFBR2, TIMP1, TIMP2, TLR4, TNF, TNFRSF10B, TNFRSF1A, TNFRSF1B, TNFSF10, TP53, TSC1, TSC2, TTR, TXN, TXNIP, TYK2, UBC, UBE2I, UBE2K, UCHL1, VAMP2, VDR, VEGFA, VEGFC, XIAP, YWHAZ

Column: peerj-11-14738-s001.xlsx-Table_S3-Unnamed_1
Genes (259): AATF, ACTG1, ACTR2, ADRM1, AIMP1, AKAP9, AMFR, APBB1, APH1A, APLP2, ARPC2, ARPC3, ARPC5L, ATG12, ATG3, ATG5, ATP6V1B2, ATP6V1E1, ATXN3, AZI2, BAG1, BAG2, BIRC3, BLM, BPTF, C9orf72, CASP2, CBX5, CCNC, CCNE2, CD200, CD200R1, CD247, CDC25A, CDC25C, CDK1, CDK5RAP2, CDKN1A, CEBPZ, CGA, CGB5, CHAF1B, CHEK1, CHEK2, CHM, COPS5, CRADD, CSNK1D, CSNK1E, CUL4A, DAXX, DERL1, DLST, DNA2, DNM1, DSTN, EEF1A1, EFNA5, EIF1, EIF3E, EIF4A1, EIF5, ELOC, EPC2, EPHA4, G3BP1, GAB1, GAB2, GART, GFRA1, GGA1, GGA3, GNAI1, GRB2, GSTM2, GSTM3, H2BC12, H3C12, H4C6, HDAC1, HK1, HLA-G, HSPA8, IGBP1, IL1RAP, IL33R, ITGAV, ITGB3, ITSN1, KAT5, KDM1A, KDM4A, KIF11, KIF5A, KLC1, KLRC1, KLRD1, KMT2A, KRIT1, LAMB1, LAMC1, LCMT1, LILRB2, LSM2, M6PR, MACROH2A1, MAP3K7, MBD2, MCM2, MED12, MID1, MSH2, MSN, MSRA, MTHFD1, MTHFD1L, MYO10, NANOG, NAT10, NCSTN, NDUFA12, NDUFA5, NDUFA9, NDUFB8, NEDD4, NHERF1, NME8, NOC2L, NPC1, NPC2, NTF4, NTRK2, NUP153, NUP160, NUP98, NXF1, OGDH, OTUB1, PAXIP1, PDGFB, PDGFRB, PER2, PIK3C3, PIKFYVE, PLXNB1, PML, PMS2, PNO1, POU5F1, POU5F1B, PPFIA1, PPIL1, PPME1, PPP1CA, PPP1R10, PPP2CA, PPP2R1A, PPP2R2B, PPP2R5C, PPP2R5E, PPP3CA, PPP3R1, PRKACB, PRKAR1B, PRMT5, PRPF19, PSENEN, PSMB2, PSMB6, PSMD2, PSMD3, PTGES3, RAB21, RAB3A, RAB5A, RAB7A, RABEP1, RABGEF1, RAD23B, RAD52, RANBP9, RAP1B, RB1, RCOR1, RET, RGS4, RHBDD1, RHOC, RND1, RPA1, RPH3A, RPL13, RPL15, RPS11, RPS13, RPS2, RPS20, RPS21, RPS23, RPS26, RPS29, RPS3A, SGO1, SH3GL2, SNRPG, SNW1, SNX2, SNX27, SNX3, SOCS2, SOCS4, SOS2, SRRM2, SRSF1, SRSF2, SRSF3, STIP1, SYK, TAB3, TAX1BP1, TCP1, TERF2, TERF2IP, TFDP1, TFIP11, TLN1, TMED10, TMED9, TP53BP1, TPPP, TPT1, TRA2B, TRADD, TRAF2, TSG101, TUBA1B, TUBA4A, UBA52, UBB, UBE2D2, UBE2L3, UBE2N, UBE3A, UBQLN2, UQCRC1, USP10, USP14, UTP11, UVRAG, VAC14, VAV1, VCP, VPS26A, VPS35, WDR26, WDR41, XAB2, YWHAE, ZAP70

Column: peerj-11-14738-s001.xlsx-Table_S3-Unnamed_2
Genes (118): ABCG5, ABCG8, AP2M1, ARID2, ARL6, ATP5F1C, ATP5F1D, ATP5F1E, ATP5IF1, ATP5ME, ATP5MF, ATP5MG, ATP5PB, ATR, B2M, BBS1, BMP2, CBLB, CCNA2, CD1D, CDKN1C, CSH1, CSH2, CSK, CUL1, CYC1, DHPS, DKC1, DLAT, EIF5A, ERBB3, ERCC2, FBL, FUBP1, GNAS, GNB1, GTF2H4, GTF2H5, HBA2, HBB, HJV, HLA-DQA2, HLA-DQB2, HNF1A, IL20, IL20RA, KAT2B, KCNJ3, KCNJ5, KDM6A, KMT2D, LIG4, MLST8, MT-ATP6, MT-ATP8, NAF1, NCOA2, NDUFA11, NDUFAF1, NDUFAF3, NDUFAF4, NDUFAF5, NDUFB10, NDUFB11, NDUFB3, NDUFB9, NDUFS1, NDUFS2, NDUFS4, NDUFS6, NDUFS7, NDUFS8, NDUFV1, NDUFV2, NHP2, NOP10, NR0B2, NR5A2, NSA2, PCBD1, PDCD11, PDHA1, PDHB, PDHX, PES1, PEX1, PEX6, PRKAB2, PRKAG1, PRKAG2, PSMA6, PSMB8, PUF60, RALBP1, RICTOR, RNASEH2A, RNASEH2B, RNASEH2C, RPL10, RPL14, RPS19, SH3KBP1, SHC1, SKP2, SMAD3, SMAD4, SMARCA4, SMO, SRC, TAF5L, THRB, TIMMDC1, TMEM126B, TRAF3IP2, TRAF6, WDR36, WRN, XRCC4

Column: peerj-11-14738-s001.xlsx-Table_S5-Table_S5_EnrichR_predicted_HUB_proteins_for_the_study_groups
Genes (182): ABL1, ACTA1, ACTB, ACTG1, AGO1, AGO2, AKT1, APC, APP, AR, ARF6, ARRB1, ARRB2, ATM, BCL2, BRCA1, CALM1, CALM3, CAMK2A, CASP3, CASP8, CAV1, CBL, CDH1, CDK1, CDK2, CDK4, CDK5, CHUK, CLTC, COPS6, CREB1, CREBBP, CRK, CSNK1E, CSNK2A1, CUL1, DLG4, DNM1, DYNLL1, EEF1A1, EGFR, EIF1B, EP300, EPB41, ERBB2, ESR1, ESR2, FLNA, FYN, GABARAP, GABARAPL1, GABARAPL2, GRB2, GRIN1, GRIN2B, GSK3B, H2AX, H3C1, HDAC1, HDAC2, HDAC3, HDAC4, HGS, HNRNPK, HSP90AA1, HSP90AB1, HSPA1A, HSPA8, IGF1R, IKBKB, IKBKE, IKBKG, IL7R, INSR, IRS1, ITGB1, JAK1, JAK2, JUN, KAT5, LCK, LYN, MAP1LC3A, MAP1LC3B, MAP3K1, MAP3K14, MAP3K3, MAP3K7, MAPK1, MAPK10, MAPK14, MAPK3, MAPK8, MAPK9, MCC, MDM2, MED19, MEPCE, MYC, NCOR1, NEDD4, NFKB2, NFKBIA, NPM1, NR3C1, PARP1, PCNA, PDGFRB, PIK3CA, PIK3R1, PIN1, PLCG1, PLCG2, PLK1, POLR2A, PPP1CA, PPP2CA, PPP2R1A, PRKAB1, PRKACA, PRKACB, PRKCB, PRKCD, PRKCZ, PRKDC, PTK2, PTPN11, PTPN6, RAC1, RAF1, RB1, RELA, RFC1, RHOA, RNPS1, RPA2, RPS27A, RPS6KA3, RUVBL1, RUVBL2, SFN, SHC1, SIN3A, SLC2A4, SMAD2, SMAD3, SMAD4, SMAD9, SMARCA4, SMURF2, SNCA, SP1, SQSTM1, SRC, SRRM2, STAT3, SUMO2, SYK, TGFBR1, TNFRSF1A, TNFRSF1B, TNIK, TP53, TRAF2, TRAF6, TUBB, UBB, UBC, UBE2I, UBQLN4, VCL, VHL, VIM, XPO1, XRCC6, YWHAB, YWHAE, YWHAG, YWHAH, YWHAQ, YWHAZ

Column: peerj-11-14738-s001.xlsx-Table_S5-Unnamed_7
Genes (60): AR, ARRB1, ARRB2, BRCA1, CBL, CDK4, CHD3, COPS5, CREBBP, CRK, CTNNB1, CUL1, DLG4, EGFR, EP300, ESR1, EWSR1, FLNA, GABARAP, GABARAPL1, GRIN2B, HDAC3, HNRNPK, INSR, JAK2, LCK, LYN, MAP3K14, MAPK8, MYC, NEDD4, NPM1, PCNA, PIK3CA, PIK3R1, PLCG2, POLR2A, PPP2R1A, PRKAB1, PRKDC, PTPN6, RPS27A, RUVBL1, SHC1, SLC2A4, SMAD2, SMAD3, SMAD9, SNCA, SP1, SQSTM1, SRC, SYK, TAF9, TP53, UBB, UBC, VIM, XRCC6, YWHAB

Column: peerj-11-14738-s001.xlsx-Table_S5-Unnamed_14
Genes (214): ABL1, ACTA1, ACTB, ACTG1, AGO1, AGO2, AKT1, ALB, APC, APP, AR, ARRB1, ARRB2, ATM, ATN1, ATXN1, BCL2, BRCA1, BTK, CALM1, CALM3, CAMK2A, CASP3, CASP8, CAV1, CBL, CDC42, CDH1, CDK1, CDK2, CDK4, CDK5, CHD3, CHUK, CLPB, CLTC, COPS5, COPS6, CREB1, CREBBP, CRK, CSNK1E, CSNK2A1, CSNK2A2, CTNNB1, CUL1, DLG4, DNM1, DYNLL1, EEF1A1, EGFR, EIF1B, EP300, EPB41, ERBB2, ESR1, ESR2, EWSR1, FLNA, FOS, FYN, GABARAP, GABARAPL1, GABARAPL2, GNAI2, GNAI3, GRB2, GRIN1, GRIN2B, GSK3B, H2AX, H3C1, HDAC1, HDAC2, HDAC3, HDAC4, HGS, HNRNPA1, HNRNPK, HSP90AA1, HSP90AB1, HSPA1A, HSPA5, HSPA8, HTT, IGF1R, IKBKB, IKBKE, IKBKG, IL7R, INSR, IRS1, ITGB1, JAK1, JAK2, JUN, KAT5, LCK, LYN, MAP1LC3A, MAP1LC3B, MAP3K1, MAP3K14, MAP3K3, MAP3K7, MAPK1, MAPK10, MAPK13, MAPK14, MAPK3, MAPK8, MAPK9, MCM2, MDM2, MTOR, MYC, NCK1, NCOR1, NEDD4, NFKB1, NFKB2, NFKBIA, NPM1, NR3C1, PAK1, PARP1, PCNA, PDGFRB, PIK3CA, PIK3R1, PIN1, PLCG1, PLCG2, PLK1, POLR2A, PPP1CA, PPP2CA, PPP2R1A, PRKACA, PRKACB, PRKCA, PRKCB, PRKCD, PRKCE, PRKCZ, PRKDC, PRKG1, PTK2, PTPN11, PTPN6, RAC1, RAF1, RB1, RELA, RFC1, RHOA, RPA2, RPS27A, RPS3, RPS6KA3, RUVBL1, RUVBL2, SETDB1, SFN, SGK1, SHC1, SIN3A, SLC2A4, SMAD1, SMAD2, SMAD3, SMAD4, SMARCA4, SMURF1, SMURF2, SNCA, SP1, SQSTM1, SRC, SRRM2, STAT1, STAT3, SUMO1, SUMO2, SYK, TAF1, TAF6, TAF9, TBP, TCP1, TGFBR1, TNFRSF1A, TNFRSF1B, TNIK, TOP1, TP53, TRAF2, TRAF6, TUBB, UBA1, UBB, UBC, UBE2I, VCL, VHL, VIM, XPO1, XRCC6, YWHAB, YWHAE, YWHAG, YWHAH, YWHAQ, YWHAZ
